Paper: PMC8272929
Source: Rummagene, which extracts columns of genes from supplementary tables. Genes are given as human symbols even where the study used another organism, and not in the table's order.

Column: v1.xml-Table_1-Abbreviation
Genes (33): ABCC9 ACTC1 ACTN2 CRYAB CSRP3 DES DMD DSG2 EMD EYA4 FLNC JUP LAMA4 LMNA MYBPC3 MYH6 MYH7 NEBL NEXN PKP2 PLN RBM20 SCN5A SGCA SGCB SGCD SGCG TCAP TNNI3 TNNT2 TPM1 TTN VCL
